Paper: PMC7251796 (part 1 of 2)
Gene lists read by software from the paper's tables and supplementary files (Rummagene). Names were converted to human gene symbols, whatever the organism studied; row order is not kept.

Column: INI887411_Supplementary_material2.xls-GSE64457-Gene
Caption: INI887411 Supplementary material2 - Supplemental material for Identification of the key differentially expressed genes and pathways involved in neutrophilia  Click here for additional data file
Genes (703): ABCF1, ABI1, ABTB3, ACER3, ACTR2, ACVR1B, ACVR2A, ADAM28, ADAM9, ADGRE3, ADK, AGA, AGFG1, AGO3, AIM2, AKR1C1, AKR1C2, AKT1, ALPL, AMMECR1, AMPH, ANAPC15, ANGPT1, ANKRD28, ANKRD55, ANKUB1, ANOS1, ANXA1, ANXA11, ANXA2, ANXA3, APOL1, APOL3, APP, ARFIP1, ARG1, ARHGAP24, ARHGEF12, ARHGEF40, ARID5B, ARL5A, ARMCX6, ARRB1, ARRDC3, ASF1B, ASPH, ATG16L2, ATOSA, ATP11B, ATP13A3, ATP1B3, ATP2B1, ATP5MJ, ATP6V1C1, ATP9A, B4GALT4, BATF, BAZ2B, BBIP1, BCAT1, BCLAF1, BCOR, BHLHE40, BMF, BOD1L1, BRI3BP, BTN2A2, BTN3A1, BTN3A2, C1orf162, C3AR1, C8orf88, CA4, CACNB4, CALCOCO2, CALHM6, CAPG, CARD6, CASS4, CAST, CBFA2T3, CCDC146, CCDC71L, CCR3, CD163, CD177, CD24, CD4, CD44, CD48, CD74, CD99L2, CDH2, CDK19, CDK5RAP2, CDKN2C, CEBPA, CELF2, CEP63, CFLAR, CHCHD7, CHI3L1, CHPT1, CHST11, CIITA, CLCN4, CLEC7A, CLN6, CNDP2, CNOT6L, CPNE5, CPPED1, CPT1A, CR1, CRACDL, CREB1, CRIM1, CRIPT, CRNKL1, CSF1R, CSGALNACT2, CST7, CTDSPL2, CTSB, CTSH, CTSS, CWF19L2, CXCL2, CXCL6, CYB561, CYLD, CYP1B1, CYSLTR1, CYSLTR2, CYYR1, DAAM2, DACH1, DAPP1, DCUN1D1, DDAH2, DDIAS, DGLUCY, DIAPH2, DICER1, DLC1, DMAC1, DNAAF1, DNAAF11, DNAJB5, DNASE1L1, DOCK5, DPH5, DSC2, DTX4, DUSP6, E2F2, ECHDC3, EDN1, EGR1, EIF2AK2, EIF3M, EIF4EBP2, EIF5B, ELMO2, EMB, EMILIN2, ENO1, EPAS1, EPCAM, EPHB1, ERAP1, ERCC1, ERLIN2, ESD, ESS2, ETS2, ETV7, EVI5, EXOSC4, EXT1, F5, FAF1, FAM110B, FAM117B, FAM174A, FAM185A, FAM89A, FANCD2, FASTKD3, FBXO9, FCER1G, FCGR2B, FCMR, FCRL1, FERMT2, FERRY3, FGL2, FKBP5, FLT3, FLVCR1, FMNL3, FMR1, FNIP2, FOLR3, FOXC1, FOXN3, FOXQ1, FRY, FUCA1, FUNDC1, FUT4, GAB1, GADD45A, GALNT14, GAPDH, GARRE1, GAS7, GBP4, GBP5, GCH1, GIMAP1, GJB6, GNB4, GNG7, GNRH1, GPAT4, GPI, GPR84, GPX3, GRB10, GRPEL1, GSE1, GTF3A, GXYLT2, GYG1, H2AC11, H2AC8, H3C10, H6PD, HAPSTR1, HBA2, HBB, HBG2, HDDC3, HES1, HEY1, HGF, HINT3, HIVEP2, HK3, HLA-DMA, HLA-DQB1, HLA-DRA, HLTF, HMGB3, HNRNPH3, HNRNPR, HOXA2, HP, HPGD, HS3ST3B1, HSD17B4, HSH2D, HSP90B1, HVCN1, IARS2, IDNK, IDO1, IER3, IFIT1, IFIT2, IFIT3, IGFBP7, IL15, IL15RA, IL18R1, IL18RAP, IL1R2, IL1RAP, IL33R, IL6ST, IQCE, IRAK3, ITGA4, ITGA7, ITGB3BP, ITPRIPL2, JAK1, JMJD1C, JUN, KCTD11, KCTD20, KDM5A, KIAA0930, KIT, KLF10, KLF9, KLHL6, KRABD4, KSR1, KY, LAIR1, LAMP2, LAMP3, LAPTM4B, LARP1, LDHA, LDLR, LGALS1, LGALS3, LHX4, LIG3, LILRA5, LNPK, LOC728392, LONRF3, LPIN2, LPP, LRRC18, LRRC37A2, LRRTM2, LTA4H, LTAP1, LY75, LYSMD2, LYST, LZTFL1, MACIR, MAFB, MAML2, MAOA, MAP2K6, MAP3K13, MAP3K20, MAP4K4, MAP7, MAPK14, MAPK6, MAPK8, MAST4, MCEMP1, MED25, MED31, MEF2A, MEF2C, MEGF6, METTL21A, METTL9, MFAP1, MFF, MFN2, MFSD11, MGST1, MICAL2, MKLN1, MMP8, MMP9, MOB3C, MOCS1, MORF4L2, MPEG1, MPP7, MPRIP, MPZL2, MS4A6A, MSL3, MSMO1, MTHFD2, MTHFSD, MTRR, MTURN, MX1, MYL12A, MYO10, MYO5C, N4BP2L1, NAIP, NARS1, NBR1, NDEL1, NDUFS5, NEDD9, NET1, NETO2, NFIC, NFKBIA, NFKBIZ, NHLRC3, NHS, NHSL2, NLRC4, NLRP1, NMRK1, NQO2, NR2C2, NR2E1, NR4A3, NSFL1C, NSMCE4A, NSUN6, NSUN7, NUB1, NUDT19, NUDT3, NUP160, OGA, OGFRL1, OLAH, ORM1, P2RY10, PAG1, PAK1, PAM, PANK2, PAQR7, PARP14, PARP8, PARP9, PCGF5, PCMT1, PCOLCE2, PDCD4, PDCD6, PDE4B, PDE4D, PDGFC, PECR, PELI1, PFKFB2, PFKFB3, PFKP, PGCKA1, PGLYRP1, PGS1, PHACTR2, PHLDA1, PHOSPHO1, PIAS2, PIGX, PKM, PKN2, PLAAT4, PLAC8, PLD6, PLEKHG1, PLEKHG3, PLEKHO1, PLIN2, PLP2, PML, PNISR, PNMA1, POLB, POLE4, POLR2L, POR, PPA2, PPHLN1, PPIG, PPP1R12B, PRDM1, PRF1, PRKAG2, PRKCE, PRKDC, PRMT5, PRNP, PRR5L, PRSS33, PRUNE2, PSME2, PTGER2, PTGR1, PTPRC, PTPRO, PTTG2, PTX3, PUDP, PXK, PXYLP1, QKI, QSOX1, RAB20, RAB21, RAB22A, RAB32, RABGAP1L, RABGEF1, RAP1GDS1, RAPGEF2, RBM25, RBM4B, RBM8A, RELL1, REX1BD, RFFL, RGL4, RHOH, RHOU, RICTOR, RIF1, RIGI, RNASEH2B, RNF10, RNF146, RNF7, ROGDI, RPAP3, RPGR, RPGRIP1, RPH3A, RPL10, RPS6KA5, RUBCN, RUNX2, S1PR1, SAMD9, SAMSN1, SAP30, SCARF1, SCLT1, SCPEP1, SDC2, SDE2, SDHAF3, SDHC, SEC14L1, SEL1L3, SELENOH, SEMA4C, SERPINB1, SERPINB8, SERPING1, SET, SETD7, SFT2D2, SFXN1, SGMS2, SGSH, SHFL, SIPA1L1, SIRAL1, SIRT5, SLC1A3, SLC1A4, SLC25A12, SLC25A28, SLC25A40, SLC26A11, SLC26A8, SLC2A1, SLC2A3, SLC2A4RG, SLC30A1, SLC30A6, SLC36A4, SLC39A8, SLC5A3, SLC9A7, SMARCD3, SMC4, SMCHD1, SMPDL3A, SNCA, SNX3, SP140, SP140L, SPAG9, SPATA6, SPC24, SPDYE1, SPECC1, SPIRE1, SPP1, SPTBN1, SPTLC2, SPTSSA, SRGAP2, SRGAP2B, SSPN, SSR1, ST6GALNAC3, ST8SIA4, STAT1, STIMATE, STING1, STK24, STK4, STN1, STOM, STX7, SULF2, SUPT20H, SUSD1, SUSD3, SYMPK, SYN2, SYNE1, SYNE2, TACC1, TAF4, TAGAP, TAP2, TATDN3, TBC1D22A, TBC1D8, TBL1XR1, TCN1, TCP11L2, TDRD9, TENT5C, TES, TEX261, TGIF2, TGM3, TIGD3, TIMM23, TLK1, TLR5, TM9SF3, TMCC1, TMED8, TMEM119, TMEM123, TMEM169, TMEM268, TMOD2, TNFAIP3, TNFRSF10B, TNIP1, TOPORS, TP53I3, TP53INP2, TPCN2, TPK1, TPST1, TPST2, TRAF3IP2, TRANK1, TRERF1, TREX1, TRIM13, TRIM37, TRIM4, TRIM56, TRPS1, TSPAN13, TSPO, TTC22, TTF1, TULP2, TUT7, TXNDC16, TYW5, UBE2F, UBE2J1, UBN2, UBR2, UGCG, UPP1, USP15, VIRMA, VNN1, VPS37A, VPS41, VSTM1, VWA5A, VWA8, WBP11, WDFY1, WDSUB1, WIPF2, WIPI2, WLS, XRN1, YEATS2, YWHAH, ZCCHC2, ZCCHC7, ZDHHC19, ZDHHC20, ZEB1, ZEB2, ZHX2, ZNF107, ZNF117, ZNF148, ZNF226, ZNF274, ZNF329, ZNF33A, ZNF366, ZNF585A, ZNF608, ZNF626, ZNF652, ZNF701, ZNF814, ZNF844, ZNF875, ZSCAN16, ZSCAN18, ZYX

Column: INI887411_Supplementary_material2.xls-DEGs_of_GSE64457-total_Genes
Caption: INI887411 Supplementary material2 - Supplemental material for Identification of the key differentially expressed genes and pathways involved in neutrophilia  Click here for additional data file
Genes (702): ABCF1, ABI1, ABTB3, ACER3, ACTR2, ACVR1B, ACVR2A, ADAM28, ADAM9, ADGRE3, ADK, AGA, AGFG1, AGO3, AIM2, AKR1C1, AKR1C2, AKT1, ALPL, AMMECR1, AMPH, ANAPC15, ANGPT1, ANKRD28, ANKRD55, ANKUB1, ANOS1, ANXA1, ANXA11, ANXA2, ANXA3, APOL1, APOL3, APP, ARFIP1, ARG1, ARHGAP24, ARHGEF12, ARHGEF40, ARID5B, ARL5A, ARMCX6, ARRB1, ARRDC3, ASF1B, ASPH, ATG16L2, ATOSA, ATP11B, ATP13A3, ATP1B3, ATP2B1, ATP5MJ, ATP6V1C1, ATP9A, B4GALT4, BATF, BAZ2B, BBIP1, BCAT1, BCLAF1, BCOR, BHLHE40, BMF, BOD1L1, BRI3BP, BTN2A2, BTN3A1, BTN3A2, C1orf162, C3AR1, C8orf88, CA4, CACNB4, CALCOCO2, CALHM6, CAPG, CARD6, CASS4, CAST, CBFA2T3, CCDC146, CCDC71L, CCR3, CD163, CD177, CD24, CD4, CD44, CD48, CD74, CD99L2, CDH2, CDK19, CDK5RAP2, CDKN2C, CEBPA, CELF2, CEP63, CFLAR, CHCHD7, CHI3L1, CHPT1, CHST11, CIITA, CLCN4, CLEC7A, CLN6, CNDP2, CNOT6L, CPNE5, CPPED1, CPT1A, CR1, CRACDL, CREB1, CRIM1, CRIPT, CRNKL1, CSF1R, CSGALNACT2, CST7, CTDSPL2, CTSB, CTSH, CTSS, CWF19L2, CXCL2, CXCL6, CYB561, CYLD, CYP1B1, CYSLTR1, CYSLTR2, CYYR1, DAAM2, DACH1, DAPP1, DCUN1D1, DDAH2, DDIAS, DGLUCY, DIAPH2, DICER1, DLC1, DMAC1, DNAAF1, DNAAF11, DNAJB5, DNASE1L1, DOCK5, DPH5, DSC2, DTX4, DUSP6, E2F2, ECHDC3, EDN1, EGR1, EIF2AK2, EIF3M, EIF4EBP2, EIF5B, ELMO2, EMB, EMILIN2, ENO1, EPAS1, EPCAM, EPHB1, ERAP1, ERCC1, ERLIN2, ESD, ESS2, ETS2, ETV7, EVI5, EXOSC4, EXT1, F5, FAF1, FAM110B, FAM117B, FAM174A, FAM185A, FAM89A, FANCD2, FASTKD3, FBXO9, FCER1G, FCGR2B, FCMR, FCRL1, FERMT2, FERRY3, FGL2, FKBP5, FLT3, FLVCR1, FMNL3, FMR1, FNIP2, FOLR3, FOXC1, FOXN3, FOXQ1, FRY, FUCA1, FUNDC1, FUT4, GAB1, GADD45A, GALNT14, GAPDH, GARRE1, GAS7, GBP4, GBP5, GCH1, GIMAP1, GJB6, GNB4, GNG7, GNRH1, GPAT4, GPI, GPR84, GPX3, GRB10, GRPEL1, GSE1, GTF3A, GXYLT2, GYG1, H2AC11, H2AC8, H3C10, H6PD, HAPSTR1, HBA2, HBB, HBG2, HDDC3, HES1, HEY1, HGF, HINT3, HIVEP2, HK3, HLA-DMA, HLA-DQB1, HLA-DRA, HLTF, HMGB3, HNRNPH3, HNRNPR, HOXA2, HP, HPGD, HS3ST3B1, HSD17B4, HSH2D, HSP90B1, HVCN1, IARS2, IDNK, IDO1, IER3, IFIT1, IFIT2, IFIT3, IGFBP7, IL15, IL15RA, IL18R1, IL18RAP, IL1R2, IL1RAP, IL33R, IL6ST, IQCE, IRAK3, ITGA4, ITGA7, ITGB3BP, ITPRIPL2, JAK1, JMJD1C, JUN, KCTD11, KCTD20, KDM5A, KIAA0930, KIT, KLF10, KLF9, KLHL6, KRABD4, KSR1, KY, LAIR1, LAMP2, LAMP3, LAPTM4B, LARP1, LDHA, LDLR, LGALS1, LGALS3, LHX4, LIG3, LILRA5, LNPK, LOC728392, LONRF3, LPIN2, LRRC18, LRRC37A2, LRRTM2, LTA4H, LTAP1, LY75, LYSMD2, LYST, LZTFL1, MACIR, MAFB, MAML2, MAOA, MAP2K6, MAP3K13, MAP3K20, MAP4K4, MAP7, MAPK14, MAPK6, MAPK8, MAST4, MCEMP1, MED25, MED31, MEF2A, MEF2C, MEGF6, METTL21A, METTL9, MFAP1, MFF, MFN2, MFSD11, MGST1, MICAL2, MKLN1, MMP8, MMP9, MOB3C, MOCS1, MORF4L2, MPEG1, MPP7, MPRIP, MPZL2, MS4A6A, MSL3, MSMO1, MTHFD2, MTHFSD, MTRR, MTURN, MX1, MYL12A, MYO10, MYO5C, N4BP2L1, NAIP, NARS1, NBR1, NDEL1, NDUFS5, NEDD9, NET1, NETO2, NFIC, NFKBIA, NFKBIZ, NHLRC3, NHS, NHSL2, NLRC4, NLRP1, NMRK1, NQO2, NR2C2, NR2E1, NR4A3, NSFL1C, NSMCE4A, NSUN6, NSUN7, NUB1, NUDT19, NUDT3, NUP160, OGA, OGFRL1, OLAH, ORM1, P2RY10, PAG1, PAK1, PAM, PANK2, PAQR7, PARP14, PARP8, PARP9, PCGF5, PCMT1, PCOLCE2, PDCD4, PDCD6, PDE4B, PDE4D, PDGFC, PECR, PELI1, PFKFB2, PFKFB3, PFKP, PGCKA1, PGLYRP1, PGS1, PHACTR2, PHLDA1, PHOSPHO1, PIAS2, PIGX, PKM, PKN2, PLAAT4, PLAC8, PLD6, PLEKHG1, PLEKHG3, PLEKHO1, PLIN2, PLP2, PML, PNISR, PNMA1, POLB, POLE4, POLR2L, POR, PPA2, PPHLN1, PPIG, PPP1R12B, PRDM1, PRF1, PRKAG2, PRKCE, PRKDC, PRMT5, PRNP, PRR5L, PRSS33, PRUNE2, PSME2, PTGER2, PTGR1, PTPRC, PTPRO, PTTG2, PTX3, PUDP, PXK, PXYLP1, QKI, QSOX1, RAB20, RAB21, RAB22A, RAB32, RABGAP1L, RABGEF1, RAP1GDS1, RAPGEF2, RBM25, RBM4B, RBM8A, RELL1, REX1BD, RFFL, RGL4, RHOH, RHOU, RICTOR, RIF1, RIGI, RNASEH2B, RNF10, RNF146, RNF7, ROGDI, RPAP3, RPGR, RPGRIP1, RPH3A, RPL10, RPS6KA5, RUBCN, RUNX2, S1PR1, SAMD9, SAMSN1, SAP30, SCARF1, SCLT1, SCPEP1, SDC2, SDE2, SDHAF3, SDHC, SEC14L1, SEL1L3, SELENOH, SEMA4C, SERPINB1, SERPINB8, SERPING1, SET, SETD7, SFT2D2, SFXN1, SGMS2, SGSH, SHFL, SIPA1L1, SIRAL1, SIRT5, SLC1A3, SLC1A4, SLC25A12, SLC25A28, SLC25A40, SLC26A11, SLC26A8, SLC2A1, SLC2A3, SLC2A4RG, SLC30A1, SLC30A6, SLC36A4, SLC39A8, SLC5A3, SLC9A7, SMARCD3, SMC4, SMCHD1, SMPDL3A, SNCA, SNX3, SP140, SP140L, SPAG9, SPATA6, SPC24, SPDYE1, SPECC1, SPIRE1, SPP1, SPTBN1, SPTLC2, SPTSSA, SRGAP2, SRGAP2B, SSPN, SSR1, ST6GALNAC3, ST8SIA4, STAT1, STIMATE, STING1, STK24, STK4, STN1, STOM, STX7, SULF2, SUPT20H, SUSD1, SUSD3, SYMPK, SYN2, SYNE1, SYNE2, TACC1, TAF4, TAGAP, TAP2, TATDN3, TBC1D22A, TBC1D8, TBL1XR1, TCN1, TCP11L2, TDRD9, TENT5C, TES, TEX261, TGIF2, TGM3, TIGD3, TIMM23, TLK1, TLR5, TM9SF3, TMCC1, TMED8, TMEM119, TMEM123, TMEM169, TMEM268, TMOD2, TNFAIP3, TNFRSF10B, TNIP1, TOPORS, TP53I3, TP53INP2, TPCN2, TPK1, TPST1, TPST2, TRAF3IP2, TRANK1, TRERF1, TREX1, TRIM13, TRIM37, TRIM4, TRIM56, TRPS1, TSPAN13, TSPO, TTC22, TTF1, TULP2, TUT7, TXNDC16, TYW5, UBE2F, UBE2J1, UBN2, UBR2, UGCG, UPP1, USP15, VIRMA, VNN1, VPS37A, VPS41, VSTM1, VWA5A, VWA8, WBP11, WDFY1, WDSUB1, WIPF2, WIPI2, WLS, XRN1, YEATS2, YWHAH, ZCCHC2, ZCCHC7, ZDHHC19, ZDHHC20, ZEB1, ZEB2, ZHX2, ZNF107, ZNF117, ZNF148, ZNF226, ZNF274, ZNF329, ZNF33A, ZNF366, ZNF585A, ZNF608, ZNF626, ZNF652, ZNF701, ZNF814, ZNF844, ZNF875, ZSCAN16, ZSCAN18, ZYX

Column: INI887411_Supplementary_material2.xls-DEGs_of_GSE64457-up-regulated_genes
Caption: INI887411 Supplementary material2 - Supplemental material for Identification of the key differentially expressed genes and pathways involved in neutrophilia  Click here for additional data file
Genes (345): ACER3, ACVR1B, ADAM9, AGA, AGFG1, AIM2, AKR1C1, AKR1C2, ALPL, AMPH, ANAPC15, ANKRD28, ANKRD55, ANOS1, ANXA1, ANXA2, ANXA3, APP, ARG1, ARHGAP24, ARID5B, ARMCX6, ASPH, ATP11B, ATP13A3, ATP1B3, ATP5MJ, ATP6V1C1, ATP9A, B4GALT4, BATF, BCAT1, BHLHE40, C1orf162, C3AR1, C8orf88, CA4, CAPG, CARD6, CAST, CCDC71L, CD163, CD177, CD24, CD44, CD48, CD99L2, CDK5RAP2, CDKN2C, CEBPA, CHCHD7, CHPT1, CPNE5, CPT1A, CR1, CSGALNACT2, CST7, CTSB, CTSH, CXCL2, CYP1B1, CYYR1, DAAM2, DACH1, DDAH2, DDIAS, DIAPH2, DLC1, DMAC1, DNAAF1, DNASE1L1, DPH5, DSC2, E2F2, ECHDC3, EDN1, EGR1, EIF3M, ELMO2, EMB, EMILIN2, ENO1, EPAS1, EPCAM, ERAP1, ERLIN2, ESD, ETS2, EXOSC4, EXT1, F5, FAF1, FAM110B, FAM89A, FASTKD3, FBXO9, FCER1G, FCRL1, FERMT2, FKBP5, FLT3, FNIP2, FOLR3, FOXC1, FOXQ1, FUT4, GADD45A, GALNT14, GAPDH, GAS7, GCH1, GIMAP1, GJB6, GPAT4, GPI, GPR84, GRB10, GRPEL1, GTF3A, GXYLT2, GYG1, H2AC11, H2AC8, H3C10, H6PD, HDDC3, HES1, HGF, HK3, HLTF, HMGB3, HP, HPGD, HS3ST3B1, HSD17B4, IARS2, IDNK, IER3, IGFBP7, IL15, IL15RA, IL18R1, IL18RAP, IL1R2, IL33R, IL6ST, IRAK3, ITGA7, ITGB3BP, ITPRIPL2, JUN, KCTD11, KIAA0930, KLF10, KLF9, KLHL6, LAIR1, LAPTM4B, LARP1, LDHA, LDLR, LGALS1, LGALS3, LHX4, LILRA5, LNPK, LONRF3, LTA4H, MACIR, MAFB, MAOA, MAP2K6, MAP3K20, MAPK14, MAPK6, MAST4, MCEMP1, MEF2A, METTL9, MFF, MFN2, MFSD11, MGST1, MMP8, MMP9, MOB3C, MOCS1, MPP7, MS4A6A, MSL3, MSMO1, MTHFD2, MTRR, MYL12A, MYO10, NAIP, NDUFS5, NET1, NETO2, NFKBIA, NFKBIZ, NHLRC3, NLRC4, NMRK1, NQO2, NR2E1, NR4A3, NSMCE4A, NSUN6, NSUN7, NUDT19, OLAH, ORM1, PAG1, PAM, PCMT1, PCOLCE2, PDE4D, PDGFC, PECR, PFKFB2, PFKFB3, PFKP, PGLYRP1, PGS1, PHACTR2, PHLDA1, PIAS2, PKM, PLAC8, PLD6, PLEKHG1, PLIN2, PLP2, PNMA1, POLE4, POLR2L, POR, PPA2, PRKCE, PRMT5, PRNP, PRUNE2, PTGER2, PTGR1, PTX3, PUDP, PXK, PXYLP1, QSOX1, RAB20, RAB32, RABGEF1, RAP1GDS1, RGL4, RHOH, RHOU, RNF10, RNF146, RNF7, ROGDI, RPH3A, RPL10, S1PR1, SAMSN1, SAP30, SCPEP1, SDHAF3, SDHC, SEL1L3, SELENOH, SEMA4C, SERPINB1, SERPINB8, SETD7, SFXN1, SGMS2, SGSH, SIRAL1, SIRT5, SLC1A3, SLC1A4, SLC25A12, SLC25A40, SLC26A11, SLC26A8, SLC2A1, SLC2A3, SLC30A1, SLC30A6, SLC36A4, SLC39A8, SMARCD3, SMPDL3A, SNX3, SPATA6, SPC24, SPIRE1, SPTBN1, SPTLC2, SPTSSA, ST6GALNAC3, STIMATE, STING1, STOM, SUSD1, SUSD3, SYN2, SYNE1, TBC1D8, TCN1, TDRD9, TES, TLK1, TLR5, TMED8, TMEM119, TMEM169, TNFAIP3, TNIP1, TP53I3, TPK1, TPST1, TPST2, TRIM37, TRPS1, TSPO, TULP2, TYW5, UBE2F, UBE2J1, UGCG, UPP1, VNN1, VSTM1, VWA5A, VWA8, WDSUB1, YWHAH, ZDHHC19, ZDHHC20, ZEB2, ZNF366, ZNF608, ZYX

Column: INI887411_Supplementary_material2.xls-DEGs_of_GSE64457-down-regulated_genes
Caption: INI887411 Supplementary material2 - Supplemental material for Identification of the key differentially expressed genes and pathways involved in neutrophilia  Click here for additional data file
Genes (357): ABCF1, ABI1, ABTB3, ACTR2, ACVR2A, ADAM28, ADGRE3, ADK, AGO3, AKT1, AMMECR1, ANGPT1, ANKUB1, ANXA11, APOL1, APOL3, ARFIP1, ARHGEF12, ARHGEF40, ARL5A, ARRB1, ARRDC3, ASF1B, ATG16L2, ATOSA, ATP2B1, BAZ2B, BBIP1, BCLAF1, BCOR, BMF, BOD1L1, BRI3BP, BTN2A2, BTN3A1, BTN3A2, CACNB4, CALCOCO2, CALHM6, CASS4, CBFA2T3, CCDC146, CCR3, CD4, CD74, CDH2, CDK19, CELF2, CEP63, CFLAR, CHI3L1, CHST11, CIITA, CLCN4, CLEC7A, CLN6, CNDP2, CNOT6L, CPPED1, CRACDL, CREB1, CRIM1, CRIPT, CRNKL1, CSF1R, CTDSPL2, CTSS, CWF19L2, CXCL6, CYB561, CYLD, CYSLTR1, CYSLTR2, DAPP1, DCUN1D1, DGLUCY, DICER1, DNAAF11, DNAJB5, DOCK5, DTX4, DUSP6, EIF2AK2, EIF4EBP2, EIF5B, EPHB1, ERCC1, ESS2, ETV7, EVI5, FAM117B, FAM174A, FAM185A, FANCD2, FCGR2B, FCMR, FERRY3, FGL2, FLVCR1, FMNL3, FMR1, FOXN3, FRY, FUCA1, FUNDC1, GAB1, GARRE1, GBP4, GBP5, GNB4, GNG7, GNRH1, GPX3, GSE1, HAPSTR1, HBA2, HBB, HBG2, HEY1, HINT3, HIVEP2, HLA-DMA, HLA-DQB1, HLA-DRA, HNRNPH3, HNRNPR, HOXA2, HSH2D, HSP90B1, HVCN1, IDO1, IFIT1, IFIT2, IFIT3, IL1RAP, IQCE, ITGA4, JAK1, JMJD1C, KCTD20, KDM5A, KIT, KRABD4, KSR1, KY, LAMP2, LAMP3, LIG3, LOC728392, LPIN2, LRRC18, LRRC37A2, LRRTM2, LTAP1, LY75, LYSMD2, LYST, LZTFL1, MAML2, MAP3K13, MAP4K4, MAP7, MAPK8, MED25, MED31, MEF2C, MEGF6, METTL21A, MFAP1, MICAL2, MKLN1, MORF4L2, MPEG1, MPRIP, MPZL2, MTHFSD, MTURN, MX1, MYO5C, N4BP2L1, NARS1, NBR1, NDEL1, NEDD9, NFIC, NHS, NHSL2, NLRP1, NR2C2, NSFL1C, NUB1, NUDT3, NUP160, OGA, OGFRL1, P2RY10, PAK1, PANK2, PAQR7, PARP14, PARP8, PARP9, PCGF5, PDCD4, PDCD6, PDE4B, PELI1, PGCKA1, PHOSPHO1, PIGX, PKN2, PLAAT4, PLEKHG3, PLEKHO1, PML, PNISR, POLB, PPHLN1, PPIG, PPP1R12B, PRDM1, PRF1, PRKAG2, PRKDC, PRR5L, PRSS33, PSME2, PTPRC, PTPRO, PTTG2, QKI, RAB21, RAB22A, RABGAP1L, RAPGEF2, RBM25, RBM4B, RBM8A, RELL1, REX1BD, RFFL, RICTOR, RIF1, RIGI, RNASEH2B, RPAP3, RPGR, RPGRIP1, RPS6KA5, RUBCN, RUNX2, SAMD9, SCARF1, SCLT1, SDC2, SDE2, SEC14L1, SERPING1, SET, SFT2D2, SHFL, SIPA1L1, SLC25A28, SLC2A4RG, SLC5A3, SLC9A7, SMC4, SMCHD1, SNCA, SP140, SP140L, SPAG9, SPDYE1, SPECC1, SPP1, SRGAP2, SRGAP2B, SSPN, SSR1, ST8SIA4, STAT1, STK24, STK4, STN1, STX7, SULF2, SUPT20H, SYMPK, SYNE2, TACC1, TAF4, TAGAP, TAP2, TATDN3, TBC1D22A, TBL1XR1, TCP11L2, TENT5C, TEX261, TGIF2, TGM3, TIGD3, TIMM23, TM9SF3, TMCC1, TMEM123, TMEM268, TMOD2, TNFRSF10B, TOPORS, TP53INP2, TPCN2, TRAF3IP2, TRANK1, TRERF1, TREX1, TRIM13, TRIM4, TRIM56, TSPAN13, TTC22, TTF1, TUT7, TXNDC16, UBN2, UBR2, USP15, VIRMA, VPS37A, VPS41, WBP11, WDFY1, WIPF2, WIPI2, WLS, XRN1, YEATS2, ZCCHC2, ZCCHC7, ZEB1, ZHX2, ZNF107, ZNF117, ZNF148, ZNF226, ZNF274, ZNF329, ZNF33A, ZNF585A, ZNF626, ZNF652, ZNF701, ZNF814, ZNF844, ZNF875, ZSCAN16, ZSCAN18

Column: INI887411_Supplementary_material2.xls-GSE94923-Gene
Caption: INI887411 Supplementary material2 - Supplemental material for Identification of the key differentially expressed genes and pathways involved in neutrophilia  Click here for additional data file
Genes (929): ABCG1, ABHD3, ABRACL, ACBD5, ACOX1, ACSL1, ACSL4, ACSL5, ADAM17, ADAM9, ADD1, ADM, ADPGK, AGL, AGO3, AGO4, AGTPBP1, AGTRAP, AKAP10, AKNA, AKT1, ALDH9A1, ANGPT1, ANKDD1A, ANKRD44, ANP32A, ANP32E, AOAH, AOC2, AOC3, AP2B1, AP4E1, APAF1, APBB1IP, APH1B, ARAP3, ARF4, ARFGEF1, ARFGEF2, ARHGAP19, ARHGAP35, ARHGAP45, ARHGEF18, ARHGEF6, ARID1A, ARL3, ARL5A, ARMC10, ARRB1, ARRDC4, ARSA, ARSG, ASB7, ASMTL, ASNSD1, ATE1, ATF7IP, ATL2, ATP10D, ATP11B, ATP13A3, ATP1B3, ATP2C2, ATP6V1C1, ATP7A, ATP8A1, ATXN7, AVIL, AZIN1, B3GNT5, BAG4, BAZ1B, BBX, BCL6, BCLAF1, BEND7, BICD2, BKGD, BLOC1S6, BLVRA, BLZF1, BMP2K, BPTF, BRCC3, BRD3, BRD8, BRI3BP, BRWD1, BTG2, BTN3A1, BTN3A3, BZW1, C11orf21, C1orf174, C2CD2L, C4orf33, C6orf136, C6orf62, CACYBP, CALML4, CAMK2G, CASP9, CASS4, CBFA2T3, CBL, CBR4, CBX7, CCDC112, CCDC146, CCDC71L, CCDC88C, CCNG2, CCNJL, CCNL1, CCNY, CCT2, CD1D, CD44, CD47, CD48, CD55, CD69, CD9, CDC42EP2, CDH26, CDIPT, CDK12, CDK19, CDK2, CDK5R1, CDKN1A, CDS2, CEBPZ, CEP104, CEP295, CEP43, CEP68, CEP85L, CEP97, CETN3, CFAP36, CFAP70, CHD9, CHPT1, CHST11, CHST13, CHST7, CIAO2A, CINP, CIPC, CLCN6, CLEC2D, CLMN, CLPP, CLPX, CLTA, CMTM6, CNIH1, CNIH4, CNNM3, CNOT6L, CNPY3, COA1, COCH, COL13A1, COL18A1, COL9A3, COMMD2, COP1, COPS3, CREB3L2, CREM, CSNK1A1, CSRNP1, CTBP2, CTNNAL1, CUL4B, CX3CR1, CXCL6, CXCR1, CXCR2, CYB561, CYB5R4, CYBRD1, CYLD, CYP26B1, CYSLTR1, DAPK1, DAPK2, DARS1, DCAF11, DCAF12, DCAF6, DCLRE1C, DCTN4, DCUN1D1, DCUN1D3, DDHD1, DDI2, DDX18, DDX20, DDX21, DDX28, DEF8, DGCR2, DGKZ, DGLUCY, DHFR, DHTKD1, DICER1, DMRTC2, DNAAF4, DNAJA2, DNAJB9, DNMT3A, DNTTIP2, DOCK11, DOCK5, DPEP2, DPEP3, DPY30, DRC12, DTX4, DUS2, DUSP5, DYRK2, EBAG9, ECE1, EEF2, EEPD1, EGR1, EGR2, EGR3, EHD1, EHD4, EIF1, EIF3I, EIF4E3, ELAPOR1, ELL2, ELMO1, ENKD1, ENSA, ENTPD1, ENTPD4, EPB41, ERBIN, ERCC6L2, ERI1, ESYT1, ESYT2, ETNK1, ETS2, EXOSC4, F3, FAM107B, FAM111A, FAM117B, FAM168A, FAM174A, FAM216A, FAM217B, FAM43A, FAM78A, FAS, FBXL14, FBXL20, FBXO9, FCHO1, FCMR, FGD4, FGL2, FIG4, FLCN, FLI1, FLT1, FMNL3, FNTB, FOSL2, FOXN2, FOXQ1, FRA10AC1, FRMD4B, FRY, FUNDC1, G6PD, GAB1, GADD45A, GALC, GALNT7, GAPT, GAPVD1, GAS7, GATAD1, GATAD2A, GATAD2B, GCLM, GCM1, GDE1, GDPD3, GHRL, GID4, GK, GK3, GLMP, GLOD4, GLT1D1, GLT8D1, GNAI3, GOLPH3L, GPAM, GPATCH1, GPR155, GPR157, GPR18, GPR19, GPR27, GPR65, GPRIN3, GPSM2, GPX7, GRAMD1C, GRPEL1, GSE1, GSK3B, GZF1, HAUS1, HAUS4, HBEGF, HDAC4, HDAC5, HDGF, HEATR5A, HELB, HENMT1, HES1, HEXA, HEY1, HHEX, HLA-DRA, HMGN5, HNRNPA3, HOMER3, HS3ST3B1, HSD17B4, HSDL2, HSP90AA1, HSP90AB1, HSPA9, HSPBAP1, HVCN1, IARS2, ICAM1, ID1, ID3, IDI1, IFFO1, IFT25, IGF2R, IKBIP, IL16, IL18R1, IL18RAP, IL1A, IL1B, IL1R1, IL1R2, IL1RN, IL36R, IL4R, IL6ST, ILF2, IMPA2, ING1, INPP5A, INTS3, IRAK2, ISCA2, ISL2, ISOC1, ITGA4, ITGAE, ITGAL, ITPK1, ITPKB, ITPR1, IVNS1ABP, JADE2, JAK1, JKAMP, KBTBD4, KBTBD7, KCNAB2, KDM1B, KIAA0319L, KIAA0513, KIAA0753, KIAA0930, KIAA2013, KIF27, KISS1R, KLF10, KLF13, KLHDC8B, KLHL21, KLHL22, KLHL24, KLHL8, KPNA6, KPNB1, KRABD4, KRT23, LAIR1, LAMB3, LAMTOR4, LCAT, LCP2, LDLR, LDLRAD4, LEP, LETM2, LILRA1, LILRA2, LILRB1, LIMK2, LIMS1, LIN7A, LMO2, LNPEP, LPCAT4, LPGAT1, LPXN, LRFN1, LRRC37B, LRRC4, LRRC57, LRRK2, LTBP2, LXN, LYRM4, MAB21L3, MAFB, MAFF, MAP3K3, MAP3K5, MAPK1IP1L, MAPK6, MAST3, MAT2A, MAVS, MBOAT2, MBTD1, MCEMP1, MCFD2, MCOLN1, MCTS1, MDM2, ME2, MED20, MED25, MEGF9, MFAP3L, MFHAS1, MGAT4B, MIA2, MIB1, MICALL1, MIS18BP1, MLXIP, MNDA, MNT, MOSPD2, MPEG1, MPP7, MPPE1, MPZL1, MRGBP, MRPL34, MRPL52, MRPS15, MS4A6A, MSRB2, MTERF2, MTFMT, MTHFR, MTM1, MTMR1, MXI1, MYL12A, MYO5A, N4BP1, NAA16, NAA50, NAB1, NABP1, NACC2, NASP, NATD1, NBEAL1, NCBP3, NCK2, NCKAP1L, NCOA1, NCOA7, NDC80, NDE1, NDRG1, NDUFB1, NDUFB6, NDUFS8, NF1, NFATC2IP, NFATC3, NFE2L2, NFIC, NFKBIZ, NFYA, NHS, NINJ2, NIT1, NLRX1, NMD3, NMRAL1, NOL4L, NOP58, NPAT, NPEPPS, NPHP3, NPL, NPRL2, NQO2, NRIP3, NSD3, NT5DC1, NTPCR, NUDT3, NUFIP2, NUMB, NUP214, NUP43, NUP50, NXT1, OAZ2, ODR4, OGFRL1, OGT, OLR1, OMA1, OMG, ORC2, OTULINL, OXA1L, OXR1, P2RX1, P2RY10, P4HB, PAPOLG, PAPSS2, PARD6B, PARP16, PARP8, PATZ1, PAXIP1, PBLD, PCGF5, PCM1, PCMTD2, PDE12, PDE3B, PDE4B, PDK3, PDZD8, PECAM1, PEX1, PEX13, PF4V1, PFKFB4, PGGT1B, PGM2L1, PGRMC1, PHACTR1, PHC1, PHF20L1, PHF3, PHLDA1, PHTF1, PIAS4, PIGB, PIK3C3, PINK1, PKN2, PLAU, PLEKHG3, PLEKHM3, PLOD1, PLSCR1, PNMA6A, PNP, PNPLA6, PNPLA8, POLD3, POLR3K, POU2F2, PPA2, PPFIBP2, PPIF, PPP1CC, PPP1R12B, PPP1R3B, PPP1R3E, PPP2R5A, PPP3CA, PPTC7, PRIMPOL, PRKAB1, PRKAG2, PRKCB, PRMT2, PRNP, PROC, PRORP, PRR11, PRR12, PRRC2B, PRRG4, PSEN1, PSME3, PSMG2, PSRC1, PTP4A3, PTPN11, PTPN2, PUS7, PXN, QSOX1, RAB20, RAB35, RAB40C, RABGAP1L, RACGAP1, RAF1, RALB, RAP1A, RAP1GAP2, RASA2, RASA3, RASAL3, RASGRP2, RASSF5, RBBP4, RBL2, RBP7, RCHY1, RCOR3, RCSD1, RDH5, REPS2, RERE, RETREG3, RHBDD2, RHOQ, RHOT1, RINT1, RIPK2, RMDN2, RMI1, RNASE6, RNF125, RNF130, RNF144B, RNF169, RNF216, RNF44, RPA1, RPAP3, RPGRIP1, RPL8, RPRD2, RPS6KA1, RPS6KA3, RPS6KA5, RSBN1L, RSF1, RSL24D1, RSPH3, RUBCN, S100PBP, SAMTOR, SANBR, SAP30, SAP30L, SASH3, SAXO6, SCAP, SCML4, SCYL1, SCYL2, SEMA3C, SEMA4D, SEMG1, SENP6, SENP7, SERAC1, SERPINB1, SERPINB8, SERPINB9, SET, SF3B1, SFMBT2, SGMS2, SGTB, SH2D3C, SH3BP5, SH3KBP1, SHISAL2A, SIGLEC10, SKP2, SLC17A5, SLC23A2, SLC24A4, SLC25A45, SLC25A6, SLC26A2, SLC2A3, SLC30A1, SLC35E3, SLC38A10, SLC3A2, SLC40A1, SLC44A1, SLC66A1, SLC67A2, SLC6A16, SLC7A11, SLC7A6, SLC7A7, SLC9A7, SLFN12, SLMAP, SMAD7, SMAP2, SMCR8, SMIM26, SMIM3, SMIM7, SMU1, SNAP23, SNRNP25, SNX1, SNX18, SNX27, SOCS3, SOCS5, SOFU1, SOS1, SPDYE1, SPECC1, SPG21, SPOP, SPOPL, SQSTM1, SREK1, SRPK2, SRSF1, SSH3, SSPN, ST3GAL2, ST6GALNAC2, ST8SIA4, STAT2, STAT3, STAT4, STIM1, STK17A, STK17B, STK4, STX6, SULT1A1, SULT1A2, SUPT20H, SUSD3, SYNJ2, TACSTD2, TADA2B, TAF13, TAF4, TASOR, TATDN3, TBC1D1, TBC1D10C, TBC1D2B, TCP11L2, TES, THAP11, THOC5, THYN1, TIAL1, TIGD3, TIMP2, TIPE1, TJP2, TKT, TLNRD1, TLR4, TLR8, TM2D2, TMC6, TMC8, TMCC1, TMED2, TMED8, TMEM14C, TMEM158, TMEM259, TMEM268, TMEM52B, TMEM63A, TMT1A, TNK2, TNRC18, TOMM22, TOPORS, TOX2, TP53INP1, TPM4, TRAK1, TRANK1, TRAPPC12, TRAPPC13, TRERF1, TRIB3, TRIM13, TRIM24, TRIM73, TRIM8, TRIOBP, TRPV1, TRRAP, TSC22D1, TSHZ3, TSPAN13, TTC22, TTC9, TTPAL, TUBA4A, TUBGCP3, TUT4, TXNDC15, TXNDC17, UBA6, UBE2E3, UBE2H, UBE2J1, UBE2Q1, UBR1, UBR2, UBXN6, UCP2, UFM1, UGGT1, UHRF1, UIMC1, UNC119B, UPF2, USP47, USP49, UTP14A, VAMP3, VAV3, VCPIP1, VDAC1, VEGFA, VIM, VPS13C, VPS26B, VPS37A, VPS41, VSTM1, WAC, WDR37, WDR91, WDSUB1, WLS, WNK1, WRAP73, WSB1, WWC3, XBP1, XPNPEP3, YEATS2, YES1, YPEL2, ZBTB26, ZBTB34, ZBTB4, ZBTB44, ZBTB47, ZC3H4, ZC3HAV1L, ZCCHC8, ZDHHC18, ZFAND5, ZFP91, ZKSCAN4, ZMYM6, ZMYND15, ZNF106, ZNF117, ZNF121, ZNF124, ZNF182, ZNF185, ZNF207, ZNF281, ZNF362, ZNF395, ZNF439, ZNF467, ZNF516, ZNF585A, ZNF586, ZNF587B, ZNF652, ZNF700, ZNF763, ZNF8, ZNF862, ZNRF1, ZYG11B
